Source: Rummagene, which extracts columns of genes from supplementary tables. Genes are given as human symbols even where the study used another organism, and not in the table's order.

Genes (38): HSPA1A CGB5 DNMT3A PRDX1 VDAC2 SUB1 HMGB1 DNMT3B HNRNPD NES VIM H1-5 HAND1 CSNK2A1 RUNX1 EIF3D THY1 SMAD2 CTNNB1 SOX17 PSIP1 AFP CDX2 KPNB1 KRT17 HDAC2 RAB1A YWHAE DNMT1 LMNA CCND1 NANOG BGN ADSS2 MYC POU5F1 PAX6 CARHSP1
Column: pone.0085823.s005.doc-0-RAP2B
Caption: cDNA was submitted to real-time PCR using the following primer pairs as shown in **Table S2**  Primers Used for Real-Time RT-PCR. (DOC)  Click here for additional data file

Genes (10): DNMT3B NES VIM H1-5 HDAC2 POU5F1 FUT4 HSPA1A DNMT3A CTNNB1
Column: pone.0085823.s004.doc-0-Protein
Caption: Antibodies used for immunocytochemical staining and Western blot analyses are summarized in the **Table S1**  Antibodies used for immunocytochemical staining and Western blot analysis. (DOC)  Click here for additional data file

Genes (47): H1-3 LDHB VDAC2 RCN3 LRRC8D ARHGDIB RAB1A S100A11 MYL9 CTSB ALB LMNA FDFT1 HMGB1 VTN THY1 HDGF LGALS1 ARL8B MARCKS HMGN1 SRP14 CKB PSIP1 RPS27 HSPB1 ATP6V1H CSRP1 CARHSP1 SARNP TMSB4X BRD1 METAP2 YWHAQ ASS1 CBX5 PHB1 SUB1 BASP1 H1-5 ANXA3 BLVRB MLEC RAP2B RPL31 MYL12A PTMS
Column: pone.0085823.pdf-0-Gene

Genes (2425): HEBP2 EIF2S2 CIAO2B NDUFS8 EDC4 SNRPD2 ATP5PF SPATA33 PDIA4 HSP90B1 DCAF7 TMEM191B GGN KMT2E DYNLRB1 TXNDC9 ITGB1 MLEC ST13 BEND3 LAMP1 NDUFS3 ALPL MYL12A LSM3 RPL12 EPRS1 SOD1 ADD1 ATP1A3 AARS1 PAFAH1B2 PTK2 HK2 RAB5C CTTN TRIP12 MSH6 AKAP8L ACSL5 USO1 GTPBP4 FAF2 EIF6 MRPS23 GPX1 TMED10 ALB KIF26A SLC26A5 RBM28 NOD2 RNASEH2A LRRC8D ASS1 SLTM NLRP2 SSR4 PTGES2 DUT SOD2 EIF5B PSMC5 TXLNA PRPF19 TOMM22 HSPA8 SRSF1 SMPDL3B SUPT16H CBR1 DLD ANKRD31 DDX46 SYNE1 CBX1 CHORDC1 PRPF40B SPTLC1 ARID3B SMARCA5 S100A10 ATP6V1B2 DPY30 DCTPP1 BCL7C DDX10 UBA1 TEP1 RPL24 GTF2F1 VAPA PDS5B DDX50 SPAST PLD6 POR GTF2A1 ARL3 BCAP31 SAP30BP RPL32 MRPL4 MAGI2 CEP135 RPL14 NONO ALDH6A1 CCT7 NSDHL VPS25 DARS1 MCTS1 LMNB2 ANP32B NRDC FUBP1 LMTK3 RPL5 AATF SNRPB NEK1 LASP1 RPL23A CALR PSMB1 PIEZO1 POLR2B CRTC1 ATXN2L HNRNPH3 TUBB2A UQCRC1 KRT13 EEA1 PES1 UCHL1 DYNC2H1 TERF2 RRBP1 EIF2S1 ATXN2 MDN1 IMPDH2 GTF3C4 SNRNP200 SMC3 RPS16 KLHDC9 RCOR2 STK24 PRPSAP2 INTS1 DR1 TP53RK GLO1 FREM2 MAD1L1 PRPF40A RANBP9 NOC2L MRPL37 STOML2 RBBP4 GIPC1 ECH1 OPA1 RPS9 SLC25A6 PQBP1 COX6C NOP16 QSOX2 CLINT1 SHMT2 NPTN PHPT1 PEG10 RANGAP1 FAM120AOS MRTO4 GOT2 M1AP UBAC2 GPR142 DENND4B COA7 FLNC RPLP1 POU2F1 RPL28 HSPA1A TPX2 KLC2 AHCY GLI2 SEC24C NCAM2 TCF7 COPS4 RALY CTNNB1 FN1 PFAS ERLIN2 FDFT1 RYR3 DNAJC7 RECQL SLC29A1 MICALL1 PSMA2 GTF3C1 COL1A1 DHX30 PSMA4 SRP72 ABLIM1 BDH1 DAG1 EVPL DDRGK1 HYDIN EPPK1 ECI1 TRIR NDUFAB1 ADSL MCL1 HNRNPA0 HNRNPUL1 ARL2 SNX5 NHP2 MARCKSL1 PELO TUBA1A ACTC1 ACIN1 JPH2 ESS2 NCAPD2 AGPS CAPZA2 SNRNP70 ZCCHC18 SNRPA1 BASP1 CCDC117 HMOX1 CCAR1 TOR1AIP1 COPB1 CRTAP DIABLO NUP37 CYP8B1 EIF4H RFC4 TRA2A PPA1 MMS19 EIF4G1 C16orf46 ZMYM2 CD2AP YTHDC1 ARMC6 PXN CSPG4 CHMP4B CNDP2 GGCT VAPB PIEZO2 KMT2A NUDT1 ASNS ARPC4 NCAPG UBE2O CPT2 RPL31 HSD17B12 RACK1 UTP14A ENOPH1 CNTRL EPHX1 IWS1 PTPRU RAD21 ENY2 EIF4G3 MED4 TPM4 ZC3H4 INPP5B STRN TWF2 HSPA6 WDR1 PHGDH CTR9 APOB XYLT1 TOP2A NAP1L1 SLC75A1 RPL8 RPL11 VTN ANO8 MORC1 FAT1 KIF13A TNPO2 SLC9A5 HYOU1 RHEB NSD1 ANXA4 SCLY LTA4H EIF3B USP9X BLVRB SMARCB1 PPAT HADH H1-5 DSCAML1 RPA2 NUDT5 CHD7 VARS1 RCC2 HACL1 RBM33 CHD8 PRX TG CD44 LAMB2 SMARCE1 ANKRD24 GRSF1 EIF3K COTL1 MRPS18B ATG3 RPL36 PPA2 STMN1 C1orf122 MRPL57 RBM5 CAVIN1 RCC1 BID BAIAP2L1 H2AC21 TAX1BP3 STAT3 DBN1 ZMYND8 LYPLA1 CTNND2 FASN GAPDHS VIM SERPINH1 MTPN NAA15 GLG1 PDHA1 COL5A2 POP7 UBE2N TNPO1 DOCK6 ZNF593 PDZD11 TBCB SCRT1 NHERF2 TSR1 PSMD6 PTCD1 HPF1 AIFM1 LRP6 OGFOD2 RPL18A GFRA4 DTYMK SPTBN2 CSNK1D ERC1 RCN2 DYNLL1 RDX AFDN PTPN11 TUBB4B WDR5 API5 RAB1A CSE1L DDAH1 SEC23B SPCS2 EFHD2 ATG2A HDHD2 GSKIP NUP205 CAPZB P2RX5 RARS1 ITGA6 PPM1G YBX3 SELENOF H1-10 CDS2 CXXC1 TMSB4X ASF1A SAGE1 PGLS OBSCN GAPDH RPL9 HTATSF1 ZNF853 RPL35 G3BP2 MAP2K6 PPP5C CHD4 KRT1 FIP1L1 RPL15 HSPH1 PFN2 UQCRFS1 ATP2A2 GRB2 CZIB AP1M1 VTA1 LARS1 MICAL1 ANP32E METAP1 SRP14 KAT7 NMRAL1 MRPL11 ANXA3 ACTB NOTCH4 RPAP3 NAA50 PABPC4 SREBF1 PSME1 GNB2 EHMT2 KRT18 HIC1 PRDX6 TRMT10C RBFOX2 HUWE1 LRFN1 COL22A1 RPL13 ABCF1 NUCLEOLIN KPNA6 GPD2 NDUFB7 TWSG1 RFC2 ATP1A1 EXOSC2 PLG STX18 ARFGAP2 BTF3 NIT2 PPIL2 CTNND1 DSP ERMP1 MRPL49 CLIC1 RRS1 CDH1 CLASP2 SDC1 SNRPC LRRK1 GNL2 CRK PNKD GANAB POLR1D FNDC1 FLG RSL1D1 PFDN2 C1orf50 FAU DNAJC3 WDR3 MTHFD2 AARSD1 VAC14 PARP1 CPSF3 ELOC CNOT3 CBFB TJP2 UPF1 UBA2 NUP107 WDR77 RAVER1 NUMA1 LIG1 FAM117A ERGIC1 ACSL3 GNAO1 CECR2 CLIC4 EMC2 SLC43A3 PSMD13 INF2 HDHD5 ABCE1 HSPG2 GMPS HNRNPK PPT1 CDK13 KRT19 IK MVD CCDC86 DPYSL5 EIF3L IGF2R IARS1 FARSB MACF1 TAGLN2 PYCR2 PSMD11 APRT MCRIP1 TCOF1 ZW10 EEF1G DMAP1 OAT EEF1E1 SNRPB2 UBE2R2 PLXDC2 FIZ1 RRM2 COPS8 TRANK1 CDC27 NASP FLNB UGGT1 KCMF1 SPTBN4 UROD ZNF335 ERCC8 GSTP1 MCM4 SIK3 TBL3 MFGE8 CTBP2 GDI1 TNPO3 UBE2L3 TYMS GATD3 BLMH HACD3 RNF20 PDCD6IP HSPA5 MAT2A GATAD2A PLS3 SCOC SEPTIN9 ATP1B3 SACK1H LIG3 IQSEC2 COASY LUZP1 SETX TPD52L2 MAP2K1 GNS UQCRC2 HBD SNRPD1 CWF19L2 MDC1 MAN2B1 PRRC2C MFAP1 ACTR2 CSDE1 RANBP2 SAFB2 EPB41L2 FLII THOC2 ARHGAP1 VAT1L DNM1L YTHDF2 DDX1 ANXA2 AIMP2 RBM4 IPO9 CNPY3 PPP1R10 C1orf35 H2AJ SHANK1 NOP56 ANAPC4 PSMC3 POLR2C DDX18 NFATC2IP MYH9 DERA COL4A4 IGF2BP2 HSF1 YWHAQ RHOA TOMM70 TBCA PIAS1 BCCIP TXN MYOF PIP4K2C HNRNPH2 SCX MSI1 ANXA11 TCP1 APC2 ABCF2 SCPEP1 TEX10 ARHGEF4 LSM1 RTN1 UBE2K ALDOB H1-3 MAP1LC3B DDX54 U2AF2 CRMP1 SFXN1 HNRNPU LMNA LEO1 PPIE CAPNS1 L1TD1 LRRC40 ACBD3 PPP1CA KIF21A NUP54 CFDP1 DOHH ARPC2 PYGB STRN3 PPP1R8 PCM1 NUP35 ITGA11 BGN COL6A2 WDHD1 COPB2 FSCN1 SLC25A5 EXOSC1 DAD1 EIF4A1 EEF1D NIP7 LIMA1 HSPE1 DPH2 EIF3M RPS3 SRP54 NDUFB4 DDT RAB22A COL18A1 SYNE2 ROCK2 ADPRS SQOR RANBP1 AGO2 DPF2 NOP58 GAS6 GTF3C3 SF3B2 BOP1 KPNA4 STRN4 MIA3 CEP170 GORASP2 NDUFA6 RPS25 AASDHPPT ZNF469 CDK9 IDH2 CAMSAP3 RAB14 UBE2E3 MTSS2 SUMF2 SYNM SRRT AKAP12 ZNF185 LIN28A VDAC3 MECP2 LSM14B KIF15 PSMA6 KIF13B PIR GLUD1 YWHAB AHNAK2 AP1B1 CORO1B SART1 PLEC DDX42 TDRKH SMU1 UBXN7 ZWINT RPS6 POLD1 AGAP3 TMTC4 CAP1 TRIM28 KRAS EML4 RPS5 KRT9 NCKIPSD RPL27 NSUN2 NME4 CDCA5 EPHB1 DAZAP1 PPP4C DNAH1 SMC2 UGP2 EDF1 PRDX5 EMC10 SKP1 PCNX3 PUF60 SNAP23 NUP155 GCN1 CARD14 AOAH CNOT12 APMAP CELF1 ARID1A ACAT1 TMED9 SYNCRIP RAP1B VDAC1 MOGS SRSF3 SF1 EPB41 NELFE PFDN4 RPS15A MAST4 EIF3G CORO1C CCT3 PRMT1 CCDC124 RPL6 FBLL1 NIPSNAP1 FARSA H1-2 DDX23 PTK7 IGFN1 CENPV SRSF9 MTOR LAS1L BSG PYM1 THOC7 ADNP SMARCC2 MTREX CCS PSMD2 HOMER3 UBE2C STRAP YARS2 MAGED2 COPA CTBP1 HDAC2 PNO1 TXNL1 DNAH10 DBI HSPD1 GPHRA RAB9A COL23A1 PLCB3 ZGPAT TXLNG PLEKHG2 CHD1L HSPA9 RPAP1 ATP5F1B MTCH2 C1QBP DNPH1 GCSH IMMT DCTN1 EEF1A1 AHSA1 CKAP4 VCL VPS13C CLTC SLC49A3 RAB10 KHSRP PPIG ALDH1B1 PTMS GTF2F2 PCK2 CHAMP1 DDX6 MORC2 NOP2 PCNT PRPS1 DPPA4 RPL22 GPC4 PER1 TIMM44 SCNN1D RPLP0 CEP170B ARL16 TPD52 MRPS22 GPATCH4 ATP6V1C1 SRSF6 PIK3R1 MAP4 IDH3A KCNQ5 EIF4A3 COPZ1 CHTOP TFRC PLIN2 TRIOBP TUBA3C UBE2I ACADVL RPS3A ANXA6 ACTN1 CCDC6 RNF40 NFIB ACP1 RNPS1 CBS PPP4R2 LSM4 GGH QSER1 RPL10 FAM135B TM9SF1 ACSS2 RRAS2 SALL2 SPAG7 GFAP ZFHX2 ZNF462 CELSR3 CLTA UBQLN3 MAP4K4 RPS21 MAP3K1 SAE1 PTBP1 IPO7 HNRNPA1 EXOSC9 SFSWAP UTP4 ZYX TALDO1 UBE2V2 ATP6V0A1 WDR12 CGGBP1 MAP1B CTSD TOB2 NTPCR FAM124B LARP1 TRIP6 ENO2 PPP6R3 PDXDC1 SSRP1 APBB3 NLN CSTB ZNF512B GUCY2D ARHGAP17 CDC5L CDK5RAP3 DPYSL2 PPHLN1 ENO1 DNAJC8 CNBP CHCHD2 ZMYM4 SRSF7 ARHGAP23 RPRD1B SENP3 CLU SMARCA4 LRPAP1 TSLIG3B SMARCA1 RCN1 COQ9 FCHSD1 VPS35 ACAA2 PHF3 EIF5A SRP68 SNRNP40 NUP98 ISCA2 CLK3 LRP1B TAF4 LPCAT1 NDUFV2 LUC7L UGDH XRN2 CLMN VAT1 PRDX1 GNB1 RPS15 CAPZA1 KPNA2 STIP1 CCT5 SERPINB9 RTCA BMS1 USP10 HNRNPH1 CIAPIN1 PHF6 KLHL21 G6PD BANF1 NUP85 DNMT1 SPRN XIRP2 HMGN1 AIF1L ZFP28 MRPL43 HBB BAG2 ZNF638 RPL3 SSR1 RPS11 CNPY2 NAP1L4 SMTN SON SSU72 RBM26 CTSA REXO2 MSH2 TSN PPP1R14B PAF1 RTCB SPEG RO60 DSG2 BAG6 KHDRBS1 NEDD4 KIFBP ETF1 RPL4 KLC1 DEK PSIP1 UMPS ZNF775 TMEM109 CYB5A NEK9 ZC3H14 STX5 TIAL1 ATP5PO EZR THUMPD1 LRBA DNAJB1 SAMM50 DNMT3A RRM1 USP14 PPAN SLC38A10 EIF3J POLR2A PSMC6 ILK FEN1 SRSF5 NFYB CHRD DNAJA3 RPL22L1 CDK4 GOLGA4 TRMT112 ATP5F1A IDH1 CARS1 STAT1 DNAJA1 HMGA1 ARRB1 MYH14 PPP2CB FKBP8 RCN3 RRP1B MRPL22 BAX PSMA5 FGFR3 SRM ZCCHC24 TTLL12 HNRNPC FKBP1A BZW1 DUOX2 FHAD1 KANK3 CHERP SPTBN5 XAB2 SRRM2 IPO5 HLA-C EEF2 KDM1A MINK1 XPNPEP1 NSA2 SPTA1 HPRT1 ZNF579 RUVBL1 PSMB4 CDC37 PLIN3 LSM2 VIPAS39 UQCRB NUCB2 PRDX3 C9 FRRS1L NCK1 GAR1 GRPEL2 PSMA7 SRCAP PPP1R9A AIP CCT6A MAP1S NACA PIN4 NOSIP THRAP3 UBE2S CCT8 APOE ANK2 CPSF2 ANXA5 TMOD3 ANXA7 PDLIM7 APEX1 H3-3B EIF4B ACAA1 COPG2 CDK2 TXNDC17 GPI SLC25A3 UFM1 SYF2 STUB1 TTN PREPL SASH1 PALLD NIBAN2 POLDIP3 FBXL17 BLVRA GNAS PGRMC1 EIF5 PRSS3 DDOST GIT1 HNRNPUL2 GLS PPM1B NUP62 LARP4 PPP1R3F NGDN GBX1 IRF2BP2 ADRM1 MYCBP GFPT1 HSBP1 TRIM71 SYAP1 MDH1 DVL2 NXN PPIH PRPF3 RBPMS MDH2 UBXN1 LUC7L3 MC1R CS DFFA DCPS RAB21 OXCT1 UBQLN4 PCBP2 P3H1 LTV1 CETN3 QKI PAK1 KRT8 FERMT2 H1-4 WDR90 HAT1 IGF2BP1 LONP1 NSFL1C P4HB H4C12 ALDOA AAAS UBE2T TAT VBP1 YWHAE RPS12 COL25A1 HSP90AA1 HNRNPL SF3A1 RTL9 GOLGA3 TRAFD1 MT1X SF3B1 VRK1 TUBG1 G3BP1 CRABP1 GRIN2D WBP11 GNA13 MAK16 HK1 MRPL13 RPSA TCEA1 PLD3 MESD PGRMC2 RPS28 LYN FLRT1 DNAJA2 CASP3 ARL1 NAT10 CPD PDCD2L LRIF1 MCM3 ALDH9A1 TAF15 ACO2 PCBP1 GPX8 CCT2 TIMCC RBM15 SMC1A BRD1 DNAJB11 MRPL15 NOL6 ELOB YAP1 SUCLG2 NUDC IKBIP RPL30 CEP104 PNKP COL2A1 SUPT4H1 ADSS2 CKAP5 CCDC154 TOMM6 BANP EPS15L1 TIMM8A PIGS SEC13 ARMCX2 SDF2 PHIP PRKCSH HMBS SAR1A PSAP ASCC3 TAGLN LRRC47 ZCCHC17 PTF1A CDH3 ARID2 HINT1 LDHA PALM2AKAP2 PDLIM1 GPT2 SORD ETFA NES KIF22 TUBB6 AHNAK NCDN SMS USP11 MTA2 PACSIN2 SPIN1 RALA ETFB SACS SPTBN1 CACNA1S RPS6KA1 NELFA LBR HDLBP LSS GSN MUC19 M6PR RIDA HNRNPF GSPT1 OGDH ALYREF JPT1 DLAT SUB1 HSD17B10 ABCD3 ANXA1 LMNB1 TARS1 SP1 RBM15B ARG2 COPS3 SSR3 FLOT1 GPS1 CAPG DNAJB6 SCAF4 PIN1 TPP2 PSME2 RRP7A OSTF1 ATP6V1H NUBP1 TIGD6 DAB2IP MYL6 CBX5 MOV10 RTRAF RPS24 FKBP10 NUP58 CANX PDCD5 MRPL19 RBM39 U2AF1 UCHL3 BHMT TESK1 HSP90AB1 TLN1 ACACB SLC2A6 DRG1 PHACTR4 GID8 CBL PAFAH1B1 NPM1 PDZD2 KCNH3 PRDX2 H2BC13 RPN2 SCRIB COL3A1 PCMT1 DDX60 ACTR1A NAV2 S100A6 NDUFB10 FBXO2 SDHA VDAC2 HNRNPR DDX39A SMC4 DISC1 EIF2S3 UFD1 RPS26 USP7 KASH5 DDX19A SCAF8 NDUFA8 SMAP1 GOT1 SDHB CSNK2A1 SMCHD1 DHX15 RNF25 NHERF1 CYB5R3 RBM42 SNRPA SAFB FAM3C AIMP1 SNRPG SNW1 CACYBP BAHCC1 MTA3 SHROOM3 GNAI3 FAHD2A ZNF326 ERP44 BCR IMP3 NUDT21 CDK11B NTN5 MYDGF COPS2 TXNRD1 MAP1A GMFB DNM2 GPR162 PLEKHA5 SACM1L CDK1 PCNP GCLM PDCD11 SCP2 ADCY6 ATP6V1E1 MRPL50 GEMIN5 MCM6 STOM LSM12 EPHA8 CDC73 DST TOM1 RFC1 GET3 MYO1C ALCAM PFN1 PTBP2 EMG1 F11R MTHFD1L PUM1 MAT2B ZNFX1 CD247 EHD4 TPM1 ESYT2 SH3BGRL RGS7 COX7A2 S100A13 NDUFB9 TNFRSF1B UBAP2 MBNL1 PKIG MRE11 IPO4 DDX47 MUC16 MAPRE1 RPS19 HADHB PELP1 SPCS3 SRPRA PSME3IP1 PEA15 MRPL39 USP39 ALDH7A1 ATP5MG DDI2 MRPS9 SCRN1 PTGR3 ASCC1 DNAH6 QDPR RBM3 MBD3 SUGP1 CPSF1 SPTB TGM1 AKR1A1 SEPTIN7 CUTA EIF4A2 PODXL SHROOM2 NUCB1 MCM2 RPS27 PPP1CC MTAP GSTO1 MAPK7 RAD23B CCDC88B ATE1 SF3A3 FGD6 ARHGDIB PSMB2 NUP93 PGD RPL18 ATP5F1D PGM1 AP2A1 ENO3 XRCC6 OTUB1 ZRANB2 CLNS1A GATC EBNA1BP2 CGNL1 UFL1 TNRC18 C2orf72 RBM6 S100A11 TSSC4 SPMIP6 MANF CALU LEMD3 BPTF SF3B6 SOX2 SPTAN1 RFC5 LCMT1 HARS1 NFYC PGM2 RTF1 TRAP1 CCAR2 PRPF6 CAT KIF4A ARHGDIA FAT3 ALDH3A2 YTHDF3 PSMD7 TACC3 PFKM EHBP1L1 DAB2 RBMX HNRNPM MACROH2A1 UBQLN1 QRICH1 ARPC5L DNAJC9 FBL ZNF808 PYCR1 CFL1 SFPQ DONSON RPS23 PPP2R2A ELAC2 MTCL3 CGN RBM25 GNAI2 SHTN1 SNAP29 EEF1B2 RPL38 RAB11A FUBP3 PHB1 EIF3I RTN4 COL27A1 TBC1D22B SRSF11 MGA HDGF TIMM50 KTN1 BOD1L1 ITGB4 VPS29 KIF2C PFDN6 CRKL PAK2 DHX38 MCM7 PDXP DIS3 NOMO1 SH3PXD2B GDF7 MTA1 C10orf71 RPA1 PPFIBP1 PREP ARFIP1 PUS7 HSPBP1 PC CRABP2 SSB MATR3 DDX5 TJP1 MAN2C1 PSMD4 ACAT2 SF3B3 NAA10 LGMN DNAH8 BAG3 ARF1 HINT2 KRT10 ARCN1 DDX27 NQO2 PGAM1 HMGB2 TUBA4A ERO1A RNF123 RPL27A NARS1 ACADS NFU1 CTSC PRKDC PSMD14 CTSB NAMPT DPP9 PSMA1 AK2 HJV RPS10 SUGP2 MYG1 SLC68A1 TUFM PAPSS1 SUPT5H ACTN4 COL6A5 HMOX2 LAP3 MRPS31 PEPD MAGOHB POLD2 RPS27A RPS13 LRPPRC LRRC59 SAMD1 NUDT4 CHLSN BOLA2B PDIA6 SLC25A37 PFKL ERH TASOR GIGYF2 PMM2 THY1 GAA PSMC1 PEBP1 LEMD2 EHD2 SNRPE NACC1 BAZ1B COX7A2L PRDX4 EXOSC6 TMC8 PPIA RPS2 MRPL12 FRYL ZFR LETM1 CSRP2 TCHH ATP6V1A SNX2 RPL10A NKTR VCP BUB3 PIH1D1 TCERG1 CIT EIF4E PLPBP RIPOR3 PTPA SERBP1 SLC7A3 ECHS1 DNAH5 FKBP4 WDR44 KIF11 AK3 TPR SLIRP LMAN1 NVL GRWD1 TXNDC12 PRRC1 COL6A3 CCN2 ACTG1 COX5A TOE1 CTNNA1 IFT88 NUP88 RBPMS2 RPL7A FH BLTP1 BCAS2 CSRP1 LRRFIP1 ARL8B WIPF1 BSN LDHB TECPR2 NCSTN TLN2 SRRM1 TOX4 TMSB10 RBM10 HSPA14 SEPHS1 GOLM1 ZNF497 SNRPF PGK1 TOP1 ALDH4A1 CHGA RPS17 C12orf57 YARS1 CREB1 BAIAP2 ARPP19 WARS1 CACNA1A STX7 HCFC1 APOO TRIM32 ADCY1 TSNAX ARMCX3 EXOC3 NOLC1 EP300 AMER2 GART EIF3D IGBP1 SNU13 CMC1 CAPRIN1 NUP210 PTRH2 TRA2B ZMYM3 DLG3 DBNL RSF1 RBBP7 RPN1 RNH1 SH3GLB1 MON1B RMI2 SLC16A1 SRSF10 NAA38 COX4I1 ANK3 HSD17B4 CEP350 WASF2 TXNDC5 LSG1 GTF2I TUBA1C PPIL4 ILF2 HNRNPA3 EIF3F YWHAG CPS1 TP53BP1 CAD UBE2D2 FKBP3 GFM1 MAGI1 DNTTIP2 PAFAH1B3 EMC4 PLCG1 DPP3 SRSF2 XPO1 TOP2B ACOT7 TIMM13 GSR NPEPPS PSMA3 ARPC3 ENSA UFC1 MYH11 CCDC88A SIGMAR1 C20orf204 METAP2 UCHL5 GRPEL1 SH3KBP1 CELSR1 RWDD4 EIF1 ZNF219 PCDH7 PKD1 BUD13 WTAP NUTF2 KDM3B LYPLA2 CIRBP HOOK3 EIF3CL CEBPZ FAM241B REEP6 ELOA KIF5B LAMC1 TAOK1 SARS2 BRWD3 PCNA PPIL1 TARDBP SSBP1 DKC1 NCOR2 DCTN2 ATP5PD PRPF4 UBR7 RSRC2 PUS1 PSMD12 IDH3B C6orf136 PRMT5 PUM3 ANAPC13 FUS CLPX RPS8 DDX21 BCAT1 EIF2AK2 CTTNBP2 DNHD1 GREB1 C19orf25 SRL PRPF8 ZNF207 ATAD3A ACLY RCOR1 HABP4 NMD3 SAP18 H2AZ2 POGZ TMPO SLC2A14 ACTL6A VPS4A FDPS GLOD4 MYEF2 HNRNPAB CPNE1 POTEF SMDT1 PABPC1 CPLX1 YWHAZ COL9A1 GTF2E1 ACTBL2 MARCKS RANBP3 NUCKS1 PDIA3 CAND1 PDCD10 LSM14A CUL4B NOVA1 PRPF38A VASP YBX1 UBL7 WDR82 PSME3 PARK7 HDGFL2 NEDD8 GTPBP1 SRPK2 HNRNPA2B1 DNAH17 NANS RIC8B EMC1 DDX3X MTHFD1 PDCD4 SUCLA2 NUP50 AVEN GRIK5 HMGB3 UQCRH GJA1 INIP SNRPD3 TPM2 ANP32A MYBBP1A PCYT1B ISY1 DOT1L BTAF1 CALD1 ABCB8 SLC2A1 HSPA4 HSPB1 AHCYL1 SF3B5 YLPM1 CDV3 PSPC1 SRI NAPA NXF1 MLF2 PFKP GOLIM4 GINS4 AQR RBM27 ALDH16A1 LAMTOR1 NEURL4 NPM3 LAMTOR3 HEXB ANKRD34C EIF3A POLD3 RBL2 RUVBL2 UBAP2L IQGAP1 POLR2H LGALS3BP ALDH18A1 TSLIG3A SRP9 ABI1 EFTUD2 APEH ABI2 SEPTIN11 TKT KARS1 FXR1 FIS1 WAPL ATF7IP TOMM40 DHX9 SERF2 COL11A1 DDX17 LAMTOR2 MCM5 BCLAF1 CSTF2 SEC31A NFRKB NUP43 UBE2V1 PSMD9 NUDT15 DNMT3B TOMM34 COXFA4 PNN UBFD1 MANEAL TNS1 RPL23 NCAPH ACADSB C1orf198 RBM14 PDAP1 SIRT1 RAB2A SCAMP3 MIF NDUFS1 MPRIP HOOK1 TSEN54 SMARCC1 BRD3 SUGT1 PSMB3 CENPF NDUFA12 MYL9 RPS18 CWC27 SUPT6H ERP29 TPT1 CACNG8 PRKAR2B SF3A2 KIF2A THOP1 BCL10 DPYSL3 UBTF MAVS ALDH2 GLDC FTSJ3 SEC22B UBR4 RASAL3 CRTC2 AIDA HNRNPD RING1 XRCC5 CAPN1 ANKRD17 RPA3 TSC2 GNPDA1 MKI67 SH3GL1 FMR1 SPHK1 RAP2B HADHA PABPN1 DNAH14 ZNF831 BRD4 LRP4 QPCTL LAMB1 PPP2R1A SMAD2 FLNA MSN RBM34 KPNB1 SCN10A TNIK NCOR1 CTDSPL2 SRCIN1 CKB SF3B4 CWC15 LRP1 PPIB RYR1 KRT2 RPL13A TBCD OTUD7A HMGCS1 NOP53 PTGES3 TSPOAP1 OXSR1 TNXB DYNC1LI1 HNRNPLL ATRX CEP290 CDCA8 RAB7A MEFV DYNC1I2 FXR2 STARD13 ADAR CBX3 RPS4X DYNC1LI2 SHISA6 RAE1 TMX1 PDCD7 PTCD3 COL12A1 TRIM33 PTGER2 SAMD11 USP5 DHX16 XRCC1 KIAA1671 SND1 CHCHD3 RIF1 SURF6 HMGB1 CRACR2B AP2B1 SAP130 PA2G4 IGF2BP3 PHLDB1 SART3 GLRX3 CPNE3 PHB2 NIFK HNRNPDL COL7A1 RPLP2 SPC24 ZC3H13 COPG1 BYSL ARF4 PBDC1 SNX3 BICC1 DCHS1 SET DDX51 CSNK2A2 LPP STAU1 SLX9 PRCP KHDRBS3 DNAJC2 DLGAP5 RBM19 RPL39 PSMD3 PTGER4 SLC12A3 GOLGA2 LUC7L2 PYCARD POLR1C FMN2 CNN2 ATIC DENR KIF5C GNL3 PSAT1 MRFAP1 YWHAH INA CHMP5 AP3B1 SLC25A13 TMEM33 PFDN5 RPL19 COLEC12 TBC1D5 KNSTRN NDC1 SEPTIN10 ATP6V1G1 RPS7 FTH1 PKM FABP3 ESYT1 CROCC ARHGEF7 CAMK2D ILF3 COX6B1 PAICS ZC3H15 DTD1 NCOA5 BACC1 RAD50 TPM3 SEC63 MYCBP2 MPHOSPH10 C11orf58 PRP4K SGTA ALDOC RADX SMARCD1 PAWR EIF4G2 ACTN2 ENAH ABTB1 ARIH1 LGALS1 NME1 N4BP3 GADD45GIP1 PEX19 LYAR PDHB MTCH1 TUBB PRUNE1 CTPS2 MYH10 FSIP2 OLA1 PRRC2A EHD1 GBF1 CARM1 CARHSP1 SCFD1 PDLIM5 WNK1 RPS20 DNAH3 SETD6 ELAVL1 CRYZ EWSR1 CKMT1B SALL4 SDF4 ESF1 PPID CPSF6 CAPN2 CTPS1 RPL17 PNP RPS14 BRIX1 PRKRA GDI2 P4HA1 SPEF2 TFAM CTCF PSMD1 GOLGB1 ATP13A1 TTBK1 MAP7D1 BTF3L4 GRHPR CNN3 LAMP2 TKFC DDB1 COMT DDAH2 DYNC1H1 PLXND1 PPP1R12A CACNA1E ACADM ASPH CNTNAP3 PSMC2 OTUD4 VPS26A PRKAR1A ZC3H18 ACTR3 HSPA4L SARNP RBM8A
Column: pone.0085823.s007.xls-Sheet1-Unnamed_8
Caption: coverage for a total of 2583 proteins detected with 95% confidence are shown in **Table S4**  A total of 2583 proteins were detected with 95% confidence. (XLS)  Click here for additional data file

Genes (307): MAPRE1 SMPDL3B SNRPD2 UBFD1 PSPC1 NEDD4 ANXA3 DNMT3B RPS27A GNPDA1 RCN3 RPL31 H4C12 DPYSL3 SDHA EIF4A1 MCM5 HMGB1 G3BP1 ANXA1 SEC22B KPNB1 SRSF2 KPNA6 H2AJ RPS15A LDHB ACTC1 YBX1 NPEPPS DBN1 NDUFA8 HNRNPA0 HSD17B4 ALDH2 H1-10 ACTN1 GFPT1 ACTR3 PGRMC1 ANXA2 PFDN4 GLDC SPAG7 ELOC ENO2 SNRNP70 RANBP1 EIF5 RPL7 STRAP CDK2 RBM14 TPD52L2 ACTR1A PAWR PA2G4 PSIP1 LSM1 BLVRB TRA2B RPS19 NES ANXA5 ALB H1-2 RAP1B VDAC3 CSNK2A1 ABCE1 CARHSP1 MARCKS C11orf58 SOX2 TUBA4A C1QBP KARS1 STMN1 HNRNPH3 ERP29 NAP1L4 ACADVL HNRNPA3 FDFT1 BACC1 ATP6V1A ANXA7 TKT DUT CLIC4 ALDOC STIP1 SRSF9 KHSRP PSMB2 MYL6 MESD GATAD2A BASP1 TCERG1 CANX KRT19 IGF2BP3 RPL10 GTF2F2 ESYT1 TMSB10 DPY30 METAP2 PSMA3 MCTS1 PRPF8 FLNC DEK CBX5 SEPHS1 KRT8 PSMD12 CTSB PAICS FKBP8 NOLC1 ARPC3 CLTC HMGA1 CSRP1 NAA10 RACK1 NAP1L1 FUS CKB MYL12A SDF4 SND1 THRAP3 VDAC2 ZNF207 HNRNPK MBD3 IGF2BP1 MAP1B CRABP2 HNRNPA2B1 SNW1 SLC2A1 H2BC13 PTMS DDX18 MACROH2A1 RPLP2 LGALS1 HNRNPDL AHNAK SF3B2 PBDC1 NAPA SET S100A10 EEF1G SRSF1 PSMB3 PDAP1 MDH1 PPP2CB SERPINB9 DFFA ENO3 IQGAP1 TP53BP1 NPM1 API5 RPS21 DHX15 CTNNB1 FASN EIF2S3 VPS35 SRP9 DYNC1H1 FKBP3 ECHS1 HMOX1 ST13 SMARCE1 HNRNPD RPLP1 MYOF SERBP1 CBX1 PHB2 OGDH GNAI3 RPL14 RBPMS H2AC21 HDGF IDH1 BANF1 ACTR2 CTSC RPL23A GCSH LMNA TRAP1 PPA1 SMARCA5 DKC1 LDHA MIF CFL1 CBX3 SLC25A6 RPL38 TMSB4X BRD1 S100A11 HNRNPA1 ZC3H15 SRSF11 RPS27 YWHAZ CACYBP HMGN1 RPS28 RCN1 MLEC FUBP1 ANP32A MYH9 PPIA ACTB H1-5 ENAH RCN2 MARCKSL1 NHERF1 HNRNPAB RPS12 TBCA GOT2 SRSF3 MYBBP1A SRP14 PEBP1 CRABP1 CRKL RPS9 XPO1 DBI FLNB PFN1 HSPE1 RAP2B DDOST TRMT112 STK24 DHX9 ASS1 H1-3 RBMX IGF2BP2 PRKDC NUCLEOLIN PFKP GSTP1 SUPT16H SUB1 ACTBL2 TALDO1 SNRNP200 RAB7A ANXA6 CALM1 UQCRC2 EIF3D CIRBP SCRN1 HNRNPC VPS4A PLIN3 RARS1 AASS ZRANB2 PGK1 HSPA1A AKAP12 GLOD4 CAPZB SF3A2 PRDX1 SARNP QKI TPM3 EIF5A NLRP2 PGD DPYSL2 HSP90AB1 RAB1A CIAO2B PSAP MRPL49 EEF1A1 CCDC6 HDAC2 SSBP1 SH3BGRL3
Column: pone.0085823.s008.xls-Sheet1-Unnamed_5
Caption: chHES-3 cells with P<0.05 as compared to the normal cell line are shown in **Table S5**  A total of 316 differentially expressed proteins. (XLS)  Click here for additional data file

Paper: PMC3895013 (part 1 of 2)
